Paper: PMC10276518
Gene lists read by software from the paper's tables and supplementary files (Rummagene). Names were converted to human gene symbols, whatever the organism studied; row order is not kept.

Column: 12931_2023_2449_MOESM1_ESM.docx-2-Gene
Caption: of 1323 samples recruited from multi-centers to stepwise develop LunaCAM assay (Fig. 1, Table **S1**)  Supplementary Material 1
Genes (9): CDH13, RASSF1, HOXD9, FOXI2, SOD3, NXPH1, CLEC14A, IRX1, OSR1
